Paper: PMC11372244
Source: Rummagene, which extracts columns of genes from supplementary tables. Genes are given as human symbols even where the study used another organism, and not in the table's order.

Column: fmicb-15-1452595.nxml-Table_2-Related_genes
Genes (8): CYP2A6 FASLG GSTO1 IL23R NKX6-1 PCK2 TBXAS1 UBA7

Column: Data_Sheet_2.xlsx-worksheet-Gene_refGene
Genes (307): ABCA13 ABCA8 ABCA9 ABCB5 ABCC11 ABL2 ACAT2 ACSM4 ADD1 ADGRF1 AGBL2 AGL AGTR2 AK9 ALG12 ALPK2 ANKRD11 ANKRD16 ANKZF1 ANLN ANXA9 AP5B1 APLF APOE ARHGEF1 ARHGEF17 ARID3C ARL5C ATP7A ATP8A1 B4GALNT2 BAIAP3 BCL2L14 BDNF BEST3 BICDL2 BTC CABS1 CACNA1S CAND2 CAPN12 CAPN14 CAPS2 CATIP CBLC CCDC116 CCDC150 CCDC6 CCHCR1 CD248 CD34 CDC42BPA CELSR1 CEP350 CETN1 CFD CFTR CGAS CGB2 CHIA CHTF18 CIAO3 CLEC10A CLIC3 CLSPN CNOT12 CNTNAP3 COL5A1 COMTD1 CPLANE1 CUL7 CYFIP2 CYP2A6 CYP2F1 CYP7A1 DDX51 DEFB127 DHRS7C DMD DMP1 DMRT3 DNAH2 DNAH3 ELMO3 ELSPBP1 EPB41L4A EPHX1 EPHX2 ERAP2 EXPH5 FABP7 FAM171A2 FAM185A FASLG FAT3 FBRSL1 FBXO40 FCER1A FCSK FERMT1 FHAD1 FLG FLNB FMO2 FOXD4 FOXD4L5 FRYL FTHL17 GALNTL5 GARIN5B GCC2 GCFC2 GEMIN4 GEMIN8 GGN GJB4 GML GPATCH2 GPR45 GPR84 GPRC5A GPSM2 GRK4 GSTO1 GTSE1 HMCN1 HPS5 HS6ST1 HSPA6 HUS1B HYDIN IFNA10 IFNL3 IL23R IL36RN IRAK2 IRGC IRX6 ITGAE ITPRIPL1 JMJD1C KCNJ12 KCNMB3 KCTD20 KIAA0319 KIAA0753 KIAA1549 KIAA1614 KLHDC7A KMT2C KRT3 KRT76 KRT77 KYAT3 LAMA3 LAMA4 LGALS2 LIPE LKAAEAR1 LRP8 LRRC15 LRRC17 MANEA MATN2 MCM2 MFSD6L MND1 MRFAP1L1 MRPL50 MSR1 MTHFR MYH1 MYH4 MYO5C MYOM1 NAV2 NCF1 NEB NEBL NEK5 NEO1 NEU2 NEURL4 NKX6-1 NPBWR1 NUDT1 NWD2 OBSL1 OGFR OR10G4 OR10G8 OR10H5 OR14I1 OR1A2 OR1D2 OR1L6 OR2L8 OR4B1 OR4K14 OR4K15 OR4K17 OR51B6 OR51S1 OR56B1 OR5A2 OR6C68 OTOF OTOR OVCH1 PABPC3 PAPLN PARP15 PCDHA11 PCDHB13 PCDHB2 PCDHB3 PCDHGA8 PCK2 PES1 PEX6 PGAM4 PKD1L1 PLEKHG3 PMFBP1 POM121L2 POTEE POTEG PPL PPP1R15A PPP1R26 PREX2 PRRT3 PRSS38 PTPRQ RANBP1 REEP4 REG3G RGPD3 RGS11 RHPN2 RNF151 RPUSD1 RRP15 RRS1 RTTN SAXO5 SCG2 SCLT1 SELE SERPINB8 SGO2 SHB SLC13A2 SLC5A9 SLF2 SLX4IP SMPD1 SMYD4 SNAPC2 SNUPN SPATA6 SPINT1 SPINT4 SPMIP7 SRBD1 STAB2 STING1 STON2 TAAR5 TBXAS1 TEP1 TEX38 TG TGFBI THSD7A TMCO4 TMEM131L TRAP1 TRIM66 TRIM7 TRPM2 TRPM3 TTC21B TTN TXNDC15 TXNDC2 TXNRD2 UBA7 UBR3 UGT3A1 UNC45A USP8 VIPAS39 VNN1 VSIG2 WASHC2C WDR27 WDR72 WNT10A ZCCHC14 ZDHHC12 ZFAND4 ZMIZ2 ZNF239 ZNF337 ZNF497 ZNF74

Column: Data_Sheet_3.xlsx-GO_Biological_Process_2023_tabl-Genes
Genes (28): ABCC11 ABL2 AGBL2 AGTR2 ATP8A1 CD34 CFTR CYP2A6 FASLG FLNB GPSM2 GRK4 GSTO1 IL23R JMJD1C KYAT3 NKX6-1 PCK2 PGAM4 RANBP1 REG3G SLC13A2 TBXAS1 TG TMEM131L UBA7 VIPAS39 WNT10A

Column: Data_Sheet_5.xlsx-39_genes_hit_immune_domain-Gene
Genes (39): ABCA8 ABL2 ACSM4 ATP8A1 CATIP CFD CFTR CGB2 CNOT12 COL5A1 CYP2F1 DDX51 FABP7 FASLG FAT3 FCER1A FCSK FLNB GCFC2 GPR84 GPRC5A GTSE1 IL36RN IRX6 ITPRIPL1 JMJD1C KIAA1614 LAMA4 LGALS2 MND1 MRFAP1L1 NEB NKX6-1 OR6C68 SGO2 TAAR5 TGFBI TXNDC15 ZNF497
